Paper: PMC8475972
Gene lists read by software from the paper's tables and supplementary files (Rummagene). Names were converted to human gene symbols, whatever the organism studied; row order is not kept.

Column: media-2.xlsx-Upregulated-Gene
Caption: and analyzed for global changes associated with the expression of individual SARS-CoV-2 viral proteins (**Table S2**)
Genes (310): CREG1, DOCK8, MUC5AC, TSPAN10, TTI2, SGCE, ALDOC, ERN1, SOD2, HFE, ISG15, CDC45, PLEKHB2, TMTC4, PTPRO, SORL1, DDX60L, GABARAPL2, TAX1BP1, PI4K2B, FTL, CD70, ZNF114, MRM2, EIF1AX, PNPLA4, CLK2, MINDY3, KIF4B, METTL8, EPPK1, NAT14, CTDSPL2, SEL1L3, PTGS1, RGPD5, KLHL7, AGAP1, HMOX1, EEF2K, RNF149, CALCOCO1, APLP2, CCND1, MAN2A2, RAVER2, LAMA3, NEURL4, NRSN2, PHLDA3, ZFYVE1, IQGAP3, ITM2B, EIF1AY, SDCBP, FDFT1, JRKL, TIMP2, ITM2C, CORO1A, TAGLN, SLC6A15, GFRA1, HMGCR, SEC14L1, ANXA10, REEP6, MICA, MUC13, TMEM175, TSR2, LRP5, CD63, SLC16A2, NR0B1, MCUB, GLRX, TXNL4B, MFGE8, CDCP1, OAS1, ESYT3, ASS1, SLC49A4, SH2D5, WLS, ARRDC3, ALG12, IFIT1, NIPSNAP3A, TBC1D7, PCGF6, MLF2, SLC38A2, MUC5B, NDRG2, DGKD, PCDHB5, NAGPA, MAOA, TNFRSF10B, C8orf82, GGACT, HMGA2, EXO1, CDC42SE1, NCOA4, IDUA, RAB22A, TENM3, IL13RA1, MTCL2, CCDC71L, MIEF1, ELMO1, C7orf25, ITGB3, PCNX1, SLC36A1, TFAP2A, KBTBD2, ATG2A, SNX25, CLEC16A, HSPA6, GAMT, BTBD1, ANGPTL4, THSD4, CLMP, PITHD1, NTN4, EVI5, INA, PRKAB1, SLC16A6, CA9, JUN, SERPINE2, MTNAP1, NDFIP2, CLYBL, TNFRSF21, LAPTM4A, RNF4, FOXA2, EDARADD, MSMO1, CPA4, ADCY3, EREG, MOCOS, UGT1A7, ANPEP, UBE2G1, APOB, ADGRL2, NCK2, RYK, SPC25, IRF9, KCNMA1, F2RL1, AGPAT1, GPX2, HAUS2, FAS, FPGT, CHMP7, LPIN1, NOTCH2, TMEM59, ST3GAL2, UBE2G2, UGCG, DUSP1, STK16, DDX19B, AMOTL1, COL11A1, H3C15, RNF19A, TNFAIP3, LCN2, ST8SIA4, SFT2D2, SULT1C2, SLC8A1, FAM3C, ALG13, BCL9, B4GALT7, SEMA3A, PARP16, SOCS5, KIF20A, IL6ST, NBR1, MBLAC2, GSTM2, JAG1, UPK1B, TNFRSF10A, SQSTM1, NEFL, CDH17, LRP12, KPNA5, CRISPLD1, RAB3B, CASS4, CP, TNIP1, PTPRE, CHST14, TIMP3, DKK3, ROBO1, RANBP17, CCPG1, HERC5, STOM, STEAP1, GTF2H3, GPNMB, HK2, OSMR, TNFSF9, CDC42EP2, TCTN3, DYSF, DHFR, MPP1, TGFBR2, ARHGEF39, FGFR1, IFNGR1, SSX2IP, TRIM6, C18orf32, NDRG1, DNER, NRIP1, MTRR, GPRC5B, SLITRK6, FN1, SCD, CDK2AP1, NDFIP1, C5, CCDC80, SUV39H2, TNFRSF1A, KNSTRN, FGFR4, SPICE1, PTPRS, SPC24, SLC35F6, UGT8, TTC14, CSRP2, GNG5, CCN1, STYX, PXDN, AEBP2, EPHA7, RPS6KB2, SDK2, NADK, MANBA, ATP6V1G1, PALMD, AMDHD2, TMEM127, CBLB, PYURF, SLF1, DNAJC17, PYROXD2, EPB41L4A, SMTN, ATRAID, WDSUB1, GLIPR1, ACVR1B, AGMO, FKBP14, ZNF512, VPS54, HLA-E, METTL9, EXT1, LDLR, CBX4, E2F6, PTEN, AXL, CCNDBP1, IPPK, DIAPH3, BNIP1, PRKAG2, GINM1, MX1, CSF1, PPT1, TGFBR1

Column: media-2.xlsx-Downregulated-Gene
Caption: and analyzed for global changes associated with the expression of individual SARS-CoV-2 viral proteins (**Table S2**)
Genes (575): NR2F6, STS, SELENBP1, PLD6, CCNE1, MTO1, PRR14, CYP4F11, MKI67, RAB29, NTHL1, ZNF16, DDX60L, CRTC2, DACH1, PRIMPOL, PRCP, SHQ1, CENPQ, CCND3, CFD, UGT1A1, STYX, CP, KPNA5, SPA17, CSTPP1, EIF4ENIF1, NOTCH2, RDH10, UBE2E1, PGGHG, PLPP1, G2E3, FIBP, TNFRSF21, SETMAR, DENND11, CD70, CEACAM7, CAPN7, TJP3, DDX19B, SDR39U1, FYTTD1, ARHGEF10L, CRLS1, ODC1, ISG20, ZBTB40, FNTB, CPLX2, EPS8L3, PSMB9, SULT1A1, SLC49A4, SASS6, CDCA2, GPR108, FILIP1, CDCA5, CD14, AGR2, PWWP2A, CYP4F12, PDSS1, RAD54L2, EPC2, KLHL21, WDR53, TRIM21, RUNX1, CISD1, SDHC, SHARPIN, ARSD, MBP, TNS1, NPY4R, MCAM, CRELD1, CD63, ATP8B1, CEP78, MT1X, ZBED5, NTN4, RHOC, CFDP1, PIGA, PRKAB2, NAB1, ARHGAP23, FLRT3, DCTN5, CRIP2, ESRRA, CBLB, S100P, HGD, DNAJC12, LRIG3, MX1, SNAP47, OBI1, RIN2, SGO2, USP37, PON2, STX2, FSTL4, SNTB1, DOT1L, PBX1, TRPA1, CYP7B1, PPAT, ERC2, DLC1, EXTL2, ARRB1, CRABP1, IRF2, POU2F1, CPVL, LBH, NCALD, DNAJC17, CHST12, ELMO1, UGT2A3, USF1, ATP2A3, ZMIZ2, NUBPL, SDHD, FAM111A, CCDC138, THBS1, CEBPD, ABCC10, LRRC7, KBTBD7, CDC34, ARL6IP6, CCDC186, TRIM22, CDH17, SDHAF3, MAP3K6, UTY, LRRC42, CLSPN, SPON1, STEAP1, VSIR, DHRS9, HEG1, PBLD, TACC3, IFIT1, PEX16, COL4A1, TYW1B, MUC5AC, IDUA, CEBPG, SPOUT1, GTPBP8, TIMP3, HOXB8, HLA-E, ISYNA1, KIF22, HSD3B7, FAM171A1, IFT46, BTF3L4, DCAF11, HUS1, HMGA2, MUC5B, TRAPPC9, POFUT2, ZNF618, ABHD5, NOMO1, ABCC11, CFH, CTBS, HMMR, LIX1L, LSR, CA2, NFIA, ZNF292, GMCL1, CAPN5, FAM111B, ZCCHC9, ZWINT, CENPP, CDK17, KIAA2013, GHITM, NAB2, TASP1, PPCDC, PECR, AMOTL1, CNKSR3, EIF4A2, SUV39H1, ARHGAP18, CETN3, BTD, KLHL2, C1orf116, MOCS1, RFWD3, H1-0, CDC25B, HMGN1, GPSM1, PCLAF, ALS2CL, FCGBP, MELK, KIF20A, LHPP, RAP1GAP, MFSD6, RGL2, CPEB1, WDR76, SERPINB4, A1CF, C4B, ADH6, SYBU, EEF1A1, GAL3ST1, TNKS2, NT5E, COX7C, KLF5, E4F1, C8orf76, TRIM38, ANXA13, BBS4, OXR1, QTMAN, MMAB, GPALPP1, DOCK8, AOC1, KDELR1, GLUL, SEL1L3, CCDC117, ARRDC1, KDM4E, RUNX3, ASPM, HOMER1, PXMP2, RANBP17, SSH1, GINS2, CCN2, MTMR11, CENPL, ZBTB39, TPX2, BUB1, BDH2, HABP2, TLE4, KIFC1, SLFN11, ZSCAN12, NADK, SNAPC1, DNM3, H1-5, YIF1A, DLGAP5, DUSP4, ME3, PSEN1, P3H2, NEK7, PNPLA2, TK1, LXN, CDKN1A, IQGAP2, INPP4B, ACKR3, H1-2, ATL1, POF1B, SLC15A4, MYRF, GK, ACSS3, MAOA, HLA-DMB, ALDH1L2, LIMK2, UBE2L6, GPR107, RBP4, KMT5B, SRR, ACY1, TUT4, TNFSF15, P4HA3, GALNT12, FN3KRP, LPXN, TXNRD3, NOSTRIN, MANSC1, RPL31, DNAJC21, LIN7A, EVL, ITSN1, CRYAB, CLN6, GAMT, RGPD5, TAGLN, TIMP2, FRMD3, SBF2, FNIP1, CFB, PRKAB1, BST1, PHF19, FGFR1OP2, TXNDC11, ASS1, FGA, CPNE7, PTK2B, MYO1D, SMIM8, CD151, GFRA1, MPHOSPH9, SPINDOC, VAMP2, CRBN, EXO1, CBS, FAAP100, TPPP3, METTL17, GLB1, SEC14L1, CCDC32, NBEA, THBD, SOCS5, RBL2, MEAF6, BRCA1, SLC33A2, RPAP2, NAA16, USH1C, PLS1, PTPRO, SGO1, PI4K2B, SLC35F6, KIN, AURKA, PNPLA4, SESTD1, DSG1, KIF1A, CES1, FBXL14, FHIT, ACTN3, DTL, CISD3, ABHD17C, METTL8, MACROD1, PAIP2, QPCT, MZT2B, TPPP, SKA2, PIAS1, CALB2, PCNX1, NAPRT, DAAM1, ESD, TDRP, BBS1, MINDY3, GEMIN2, MTERF1, ASNSD1, MTRF1L, TMEM175, CKMT1A, SHROOM3, ANXA8L1, EPPK1, GEMIN7, B4GALT5, MYL9, MTFMT, TM7SF2, ICAM1, STEAP2, FAM219B, CDAN1, NTRK3, ZNF146, PLA2G4A, SLF2, GPRIN3, TK2, ARSK, FOXA2, FANCI, UBE2G1, ALG12, HIGD1A, NR2C1, BAAT, GSTM2, CHURC1, LAMP2, MYO5B, SEMA4D, FMO5, DMXL2, CLDN2, EME1, HFE, RFK, OSBPL6, CENPF, SMURF1, RUNDC1, RAPH1, CTSS, TBXAS1, SCLT1, CAMKK1, RMI2, ECT2, PLEKHM2, GIGYF1, CDK8, GLRX, JPT1, DGUOK, TMEM102, CNNM2, PABIR1, DYNLT2B, RARRES1, ZDHHC14, SAMD11, KCNMA1, NMT2, ELOF1, PLEKHF1, UGT1A9, ZFAND1, PANK2, DCP2, NDRG2, IER5, RIT1, PRIM2, BMPER, EVA1C, DHRS2, UPK1B, BLOC1S3, PACS2, ZEB2, ACTL8, GRK2, UBTD2, IGFBP3, HID1, PDE3A, HROB, ANK1, POMP, PPL, UHRF1, CEP55, PASK, ADSS1, PALMD, INPP1, NIBAN1, SCD, MREG, NPTX1, FGG, MAGED4, PUS10, HK2, ELP5, PLCD1, HERPUD1, COL11A1, POMGNT1, AFAP1L2, ZNF264, LCN2, ORC6, ACSL5, MUC13, MEN1, CLYBL, AGO3, SEMA3F, BTBD2, SFRP1, GMDS, PYCARD, CEACAM1, SERINC3, USP25, CDC7, ANK3, SIAE, KIF20B, DALRD3, TTI2, KDM1B, CHST9, GJC1, EEPD1, ATP5MF, IL17RA, COL4A6, TMEM223, PLXNB1, FBXO2, THSD7A, CREG1, UGT1A7, SMAP1, SLC8A1, POLR1H, MANBA, HNF4A, NOP10, DOCK6, KDM4D, FRMD6, AK5, GPX2, FADS3, MYLIP, ZHX1

Column: media-5.xlsx-Membrane-Gene
Caption: least one of these reports, with 25 total interactions identified by all three datasets (**Table S5**)
Genes (70): PLEKHA7, EFR3B, MAP4K3, CCDC88A, ERBB2, PACSIN2, STXBP3, EPB41L5, ATP2B4, VAMP7, SNX9, ZDHHC5, TPD52L2, USP6NL, OSBPL3, AHCYL1, ARFIP2, FAM135A, WDR7, SOCS6, STX4, PPFIA1, RASAL2, AP1B1, SCYL3, SH3D19, ARHGAP21, PTPN13, EPB41L1, PPP1R9A, PLEKHA5, PALM, EPB41L4B, SLC7A5, ABCC4, CTNND1, SLC1A4, FAM91A1, LLGL1, FLRT3, TRAPPC8, EGFR, PARD3, CNNM3, AKAP12, RICTOR, C2CD2, SCRIB, LRBA, SNX2, CDC42EP4, PHACTR4, DENND4C, SLC44A1, TTC17, ADD2, OSBPL9, SLC23A2, SLC22A3, PTPN3, FNBP1, C2CD5, MACF1, VPS13C, DLG1, PAK4, ADD3, SLC9A1, NDRG1, SIRPA

Column: media-5.xlsx-Nucleoprotein-Gene
Caption: least one of these reports, with 25 total interactions identified by all three datasets (**Table S5**)
Genes (8): RNF10, SPATS2L, NFX1, UPF1, G3BP2, TSPYL5, STAU2, UBAP2

Column: media-5.xlsx-NSP4-Gene
Caption: least one of these reports, with 25 total interactions identified by all three datasets (**Table S5**)
Genes (29): SEC62, CLN8, ORMDL3, ALG5, USE1, TMEM38B, DGCR2, CDS2, EMC1, ALG8, ABCB10, PIGG, EI24, TMEM205, GALNT2, FNDC3B, NUP160, STT3A, SEC61B, LPCAT3, POMT1, PNPLA6, TMEM258, CUL1, ALG3, SARAF, HACD2, TMEM39A, ALG9

Column: media-5.xlsx-ORF3a-Gene
Caption: least one of these reports, with 25 total interactions identified by all three datasets (**Table S5**)
Genes (9): MPZL1, PLD1, RAB11FIP1, NEDD1, RAB11FIP5, RAB11FIP2, VPS39, EPHB4, LRP4

Column: media-5.xlsx-ORF6-Gene
Caption: least one of these reports, with 25 total interactions identified by all three datasets (**Table S5**)
Genes (5): PSMC6, KIF11, RABAC1, SEC31A, SEC23IP

Column: media-5.xlsx-ORF7a-Gene
Caption: least one of these reports, with 25 total interactions identified by all three datasets (**Table S5**)
Genes (6): PIGN, TARBP1, SPTLC1, RDH10, SLC30A5, ARFRP1

Column: media-5.xlsx-ORF8-Gene
Caption: least one of these reports, with 25 total interactions identified by all three datasets (**Table S5**)
Genes (6): CXCL5, FGA, CSGALNACT1, TCTN3, INHBB, GALNT5

Column: media-5.xlsx-ORF9b-Gene
Caption: least one of these reports, with 25 total interactions identified by all three datasets (**Table S5**)
Genes (14): MFF, NOA1, ARMC10, IDH3B, MTFR1L, FBXL4, MAVS, USP30, KLHDC7A, MCL1, PPA2, OCIAD1, TDRKH, AKAP1

Column: media-4.xlsx-Table_S4-Gene_Name
Caption: one or more SARS-CoV-2 proteins, including ISG15, IFIT1, IFIT5, IFITM2, IFITM3, MLKL, and SPATS2L (**Table S4**)
Genes (7): IFITM3, IFIT5, MLKL, IFITM2, ISG15, IFIT1, SPATS2L

Column: media-3.xlsx-Membrane-Gene
Caption: a subset of 876 proteins uniquely associated with one of the 26 SARS-CoV-2 proteins (**Table S3**)
Genes (221): TRPM4, SPAG1, ROCK1, SNAP23, SLC12A7, CDC42BPB, RBSN, VPS13C, PSMC1, THBD, DSG2, OSBPL11, SNX33, MYO18A, ATP7A, SH3D19, INPP5A, UTRN, OCRL, GPRIN2, EPS15L1, PLSCR4, SLC23A2, RALGAPA2, SIPA1L3, ARHGEF7, MRPS28, CAVIN2, SCYL3, DAB2, PVR, FGD1, HFE, PLXNB2, SLC1A4, FAM135A, NHSL3, ARHGAP21, BAIAP2L1, DGKD, FAM91A1, PAK4, AFDN, ANGEL1, FAM114A2, SOCS6, SPART, PDE8A, AGFG1, CDH2, CNNM3, ABCC3, SCAMP1, PARD3, BIN1, NHSL2, ABL2, TPD52L2, ABCC5, EGFR, SLC22A3, EPB41L5, ABCC1, NDRG1, EHBP1, PARD3B, NCOA7, TPD52, MAGI3, BORCS7, YIPF1, DLG1, FLRT3, ARHGAP1, PLEKHN1, WDR7, AFAP1L2, RFFL, ARFIP2, MARVELD2, TMBIM1, OSBPL2, COBL, CLCN3, PEAK1, IGF2R, ARFGAP1, NECTIN3, C2CD2, AHCYL1, VPS51, EHBP1L1, CNKSR2, PALM, TMEM87A, EFR3B, LRBA, EPS8, WASL, ADD3, EVA1B, PPFIBP1, ALG2, PPP1R16A, C2CD5, CDC42BPA, SH3GL1, STK10, BCAS1, ABCC4, NAV1, DENND4C, RAB23, PLEKHO2, EPB41L1, CCDC88A, ARHGEF10, RABL6, RAI14, MLPH, SHANK2, NECTIN2, PHACTR4, RICTOR, SCYL2, CD99, PLCB4, MAP4K4, ADRA1B, UACA, PLEKHA6, ARHGAP39, MACF1, CNNM1, STXBP3, SLC7A5, TTC17, CDC42EP3, SNX2, TMEM94, ADAM17, ERBB2, EPN1, PKP4, OSBPL9, USP6NL, CIBAR1, PTPN3, CDH1, ATP2B1, GOLGA4, TBC1D8, AP1B1, TRAPPC8, PLEKHA7, MAP4K2, PPP1R9A, EPS15, ABCC2, PPFIBP2, SLC44A1, PALS1, HOOK3, SLC12A2, CMTM6, FNBP1, ITSN2, MADD, ATP2B4, GIT2, KIF13A, SIRPA, ATG9A, ALCAM, RGS12, PPFIA1, STXBP5, ECE1, MAP4K3, EPB41L4B, TBC1D5, CNNM4, IGSF3, FAM234A, PTGFRN, STX4, GNA11, SNAP25, SYNJ2, PLEKHA5, KLC2, MICALL1, ZDHHC5, TANC2, CNKSR3, NIBAN2, SCRIB, CDC42EP4, RASAL2, DAPK1, PTPN13, GNAI1, OSBPL3, PACSIN2, CDC42EP2, SLC9A1, KSR1, PAK2, TMF1, USP31, FGD6, ATP11A, SNX9, LLGL1, VAMP7, SLC12A4, AKAP12, ADD2, CTNND1, NHERF2, CD99L2

Column: media-3.xlsx-Envelope-Gene
Caption: a subset of 876 proteins uniquely associated with one of the 26 SARS-CoV-2 proteins (**Table S3**)
Genes (15): ALKBH1, CHP1, CIP2A, TNFRSF12A, SLC33A1, CHST11, RNF167, BAG5, SMPD2, ATP9B, LMBRD2, ATP11B, UXS1, TMCO4, PIP4P2

Column: media-3.xlsx-Nucleoprotein-Gene
Caption: a subset of 876 proteins uniquely associated with one of the 26 SARS-CoV-2 proteins (**Table S3**)
Genes (13): RBMS1, TNRC6A, PYM1, WDR81, UPF1, TSPYL5, NFX1, STAU2, IFT27, SPATS2L, RNF10, UBAP2, G3BP2

Column: media-3.xlsx-NSP2-Gene
Caption: a subset of 876 proteins uniquely associated with one of the 26 SARS-CoV-2 proteins (**Table S3**)
Genes (9): SDR39U1, MRPL23, YBEY, GOT2, RIN1, LRRC14, HMGA2, EREG, EDIL3

Column: media-3.xlsx-NSP3-Gene
Caption: a subset of 876 proteins uniquely associated with one of the 26 SARS-CoV-2 proteins (**Table S3**)
Genes (12): NUBP2, GSTP1, MRPL48, BCKDHB, MRPL38, P3H1, EVA1C, IDH3G, ESD, TBL1XR1, PMPCB, PTCD2

Column: media-3.xlsx-NSP4-Gene
Caption: a subset of 876 proteins uniquely associated with one of the 26 SARS-CoV-2 proteins (**Table S3**)
Genes (111): EI24, TMEM205, SEC11A, TMEM161A, ALG3, HEATR3, DGCR2, FAM8A1, TELO2, AAAS, SEC61B, CLN8, AGPAT3, CUL1, TYW1, TMTC3, SPPL2A, STT3B, TMUB1, TRRAP, NUP160, TMEM147, TMEM258, MARCHF6, RTTN, LCLAT1, GHITM, TMEM39A, MACO1, VAPB, TMEM38B, NOP14, NCBP1, RRAS2, TMEM120B, HERC2, SLC38A9, ALG5, TSPAN15, EMC1, NAT14, IPO8, FITM2, MGAT2, ORMDL3, TMEM41A, FNDC3B, BNIP1, PIGG, ALG8, ARL6IP5, MFSD8, ABHD16A, GALNT2, OXA1L, BTAF1, CERS1, DNAJC14, TMEM128, HM13, SEC62, ZFPL1, CISD2, ITPRIP, RAB5IF, SYPL1, PDS5B, GDE1, DERL2, CYP20A1, STX8, SPCS1, GFPT2, BCAM, RER1, ZMPSTE24, SMG1, SGPL1, MBOAT7, BRI3BP, NEMP1, RETSAT, PIGO, FADS3, ZDHHC6, SACM1L, POMT1, TMED1, PNPLA6, ATP1B3, RNF170, TRIM13, CLPTM1, STT3A, UBR5, SARAF, LPCAT3, DPY19L3, SELENOS, ALG9, AGPAT1, RAB9A, TMEM164, ABCB10, ANAPC2, USE1, TMEM43, URB2, CDS2, MOGS, HACD2

Column: media-3.xlsx-NSP6-Gene
Caption: a subset of 876 proteins uniquely associated with one of the 26 SARS-CoV-2 proteins (**Table S3**)
Genes (27): COMT, ALG12, MMS19, NDST1, LMAN2L, THEM6, MAGT1, IGSF8, ERGIC1, PODXL, NOTCH2, INTS8, SLC9D1, TMEM68, XPO6, TMUB2, FANCA, THADA, ICMT, TBCD, SYNE1, ZFYVE27, FHOD1, SPTLC2, XPO5, GRAMD4, NEDD4

Column: media-3.xlsx-NSP8-Gene
Caption: a subset of 876 proteins uniquely associated with one of the 26 SARS-CoV-2 proteins (**Table S3**)
Genes (30): FEM1B, CIAO2A, ARPC4, COMTD1, HBS1L, NSMCE3, SPG21, ASB1, CFAP20, PRIM2, SLC25A10, PLCXD1, PNO1, TNNI3, HERC1, MYL2, PSMD7, SLC25A13, DIMT1, SNX8, RARS2, SERPINE1, PSMG2, SAR1A, NELFA, ANAPC7, CASQ2, NDUFB4, RFC3, ELP3

Column: media-3.xlsx-NSP11-Gene
Caption: a subset of 876 proteins uniquely associated with one of the 26 SARS-CoV-2 proteins (**Table S3**)
Genes (8): ARL15, SUGT1, THNSL1, ATP5PD, SLC17A5, COQ8B, SMC6, VWA8

Column: media-3.xlsx-NSP12-Gene
Caption: a subset of 876 proteins uniquely associated with one of the 26 SARS-CoV-2 proteins (**Table S3**)
Genes (25): COMMD3, EXOSC2, EMC8, IFI35, CLPX, TRIM27, PACSIN3, NAA10, CAVIN3, FRMD8, NDUFS1, PDCD2L, GALK1, EXOSC4, ACTL6A, MRPS22, HADH, AIDA, CAP2, CDK5RAP1, UBE2V2, AGRN, HSPA14, FKBP4, TENM3

Column: media-3.xlsx-NSP13-Gene
Caption: a subset of 876 proteins uniquely associated with one of the 26 SARS-CoV-2 proteins (**Table S3**)
Genes (25): TYMS, PRPF38A, HSPB1, ASAH1, NDUFAF7, AMD1, ABHD4, PTP4A1, MRPS30, ZNF185, NDUFA12, PEX5, VPS25, HIKESHI, EIF4E2, SNU13, SOD2, SACK1H, DCXR, CBR1, CEP192, CWC25, MUC13, KIAA1671, NUDT16L1

Column: media-3.xlsx-ORF3a-Gene
Caption: a subset of 876 proteins uniquely associated with one of the 26 SARS-CoV-2 proteins (**Table S3**)
Genes (66): BAMBI, RAB11FIP5, VLDLR, PFDN2, DDAH2, ST3GAL5, PLD3, ROBO1, CLDN23, ACVR1B, GPNMB, RAB11FIP1, TTYH3, BAIAP2, PLD1, FZD2, MICB, SH3GLB2, ZDHHC2, GABARAPL2, LGMN, VPS11, SYT13, PLEKHB2, DDAH1, LRIG3, GINM1, NCOA4, PFDN5, RAB11FIP2, LRP8, CLCN5, NEDD1, DLGAP4, B2M, COQ3, NMRAL1, ITFG1, TSPAN14, GOLGA7B, OPN3, PTPRM, SORT1, VPS39, ABHD17A, MYRF, DUSP3, BACE2, EPHB4, ATP13A3, TMEM248, MCOLN1, APLP2, LRP4, WWP1, MPZL1, WDR20, SLC6A17, IREB2, DNER, CSNK1G3, SLAMF7, NPDC1, CKB, CYRIA, MCOLN3

Column: media-3.xlsx-ORF6-Gene
Caption: a subset of 876 proteins uniquely associated with one of the 26 SARS-CoV-2 proteins (**Table S3**)
Genes (50): ERI3, KIF11, MRPS14, MRPL13, YAP1, FDXR, PMVK, MYDGF, CEP152, PSMC6, AK2, ZNF609, INTS6, RPS21, APTX, SLIRP, RABAC1, RPS10, RPF1, GSPT2, UEVLD, SEC23IP, PDHB, SEC24B, PRPS2, CENPB, ANP32A, GORASP2, ACOT1, ABLIM1, SEC31A, SRSF2, GTPBP8, PRCP, GSPT1, TRMT6, YIPF4, USP5, ACSM3, FAU, PYCR1, UROD, RRM2B, SMARCD2, PYCR2, ADRM1, APC, BIRC6, ABT1, TSPYL1

Column: media-3.xlsx-ORF7a-Gene
Caption: a subset of 876 proteins uniquely associated with one of the 26 SARS-CoV-2 proteins (**Table S3**)
Genes (37): NPTN, ABCD4, SEC22A, ABHD17B, ZDHHC3, BET1, TSPAN13, ARFRP1, SLC9A7, PGAP4, SPTLC1, TARBP1, ZDHHC13, SLC30A5, PIGN, DDX28, LRP12, ERGIC3, SNX13, PI4K2A, CD63, FASTKD4, GNPAT, TAPBP, RAB27B, JAK1, EPHA7, WDR6, STARD3, ELMOD2, RDH10, TSPAN3, MAGED1, YIPF3, NUP35, SLC38A10, NBR1

Column: media-3.xlsx-ORF7b-Gene
Caption: a subset of 876 proteins uniquely associated with one of the 26 SARS-CoV-2 proteins (**Table S3**)
Genes (8): RNF182, CD82, LRRC57, HPCAL1, F13A1, CAV2, TMEM102, DDT

Column: media-3.xlsx-ORF8-Gene
Caption: a subset of 876 proteins uniquely associated with one of the 26 SARS-CoV-2 proteins (**Table S3**)
Genes (64): MX1, ACAP2, CFB, OAS1, ICAM1, MTMR1, IGFBP1, WDR72, TBXAS1, CHST3, PHKG2, STOML1, HEBP1, SERPINB9, WNT5A, SFXN2, SLC7A7, ITPA, UQCC1, PLSCR1, ARFGEF3, MRPL20, PGGT1B, MTMR10, SEPSECS, UBIAD1, MGAT4B, MSRA, ACP1, MYORG, LGALS8, RBL1, CSGALNACT1, CEMIP, MTMR2, LGALS3, VAMP8, F2, PEBP1, CENPI, VEGFB, OASL, PIP5K1A, B3GNT3, NFKB2, ULBP2, NTS, MRPL47, FGA, INSL4, TAPBPL, SDK2, CXorf38, FSTL4, BMP8B, MUC5B, INHBB, GALNT5, ARRB2, TCTN3, LYSMD3, STX2, KRAS, CXCL5

Column: media-3.xlsx-ORF9b-Gene
Caption: a subset of 876 proteins uniquely associated with one of the 26 SARS-CoV-2 proteins (**Table S3**)
Genes (50): HP, ABCF2, MAVS, FECH, MRPS16, HADHB, OCIAD1, C11orf98, MFF, PRKAA1, MRPL4, HMGB3, USP30, KLHDC7A, UTP18, PNPT1, MRPL9, IDH3B, MCL1, MTARC2, CPSF7, PPA2, MRTO4, AMACR, ARMC10, FBXL4, MICU1, PHIP, MACROD1, MCM5, NOA1, TRMT10C, PLRG1, TOMM70, MICU2, DHX33, TDRKH, BAD, DHX8, MLKL, CSNK2A1, NTHL1, AKAP1, MTARC1, RPL36, MACROH2A2, ARPC1B, MTFR1L, HADHA, TGFBI

Column: media-3.xlsx-ORF9c-Gene
Caption: a subset of 876 proteins uniquely associated with one of the 26 SARS-CoV-2 proteins (**Table S3**)
Genes (60): LPCAT2, ABHD13, WLS, MAPK3, ANO8, RELL1, TMEM129, RHBDD2, TAOK2, COL4A1, LRRC40, ADGRF4, C2CD2L, PDCD4, SLIT3, PITPNM3, SGTA, TMEM167A, PRSS23, WBP1L, MVD, ORAI3, ARL6IP1, ANXA10, UBL4A, VCP, RHOB, CTNNA2, PRRG1, TMEM131, DHCR24, PI4K2B, NRG1, BNIP3L, GNAI3, LGALS1, GOSR2, PTTG1IP, LDHA, S100A16, TBC1D20, UBXN2A, ATL3, RAP2A, SUSD2, CDC42SE2, WWP2, TSPAN4, COL4A2, KCNE4, UBXN2B, BNIP3, SLC71A1, BTF3, KCNN4, C5orf15, NIPA2, ACVR1, TRIM32, UBQLN4

Column: media-3.xlsx-ORF10-Gene
Caption: a subset of 876 proteins uniquely associated with one of the 26 SARS-CoV-2 proteins (**Table S3**)
Genes (20): ERLIN2, PBRM1, MESD, LAMC1, NOL7, PRKCSH, PDIA3, NUCB2, P4HB, RCN1, LRPAP1, NOB1, CNPY3, HNRNPUL2, RIT2, UBTF, MCFD2, TXNDC5, NENF, PDIA5
